Paper: PMC12804720
Gene lists read by software from the paper's tables and supplementary files (Rummagene). Names were converted to human gene symbols, whatever the organism studied; row order is not kept.

Column: 41467_2025_67533_MOESM1_ESM.pdf-4-Unnamed_0
Genes (28): NRAS KIT EZH1 TERT RET TSHR PTEN PIK3CA ROS1 BRAF GNAS ALK TP53 KRAS HRAS PPARG CTNNB1 ATM AKT1 PAX8 NTRK1 FGFR1 SPOP CHEK2 NTRK3 ZNF148 EIF1AX FLT3

Column: 41467_2025_67533_MOESM3_ESM.xlsx-Sheet1-Unnamed_1
Genes (6): BRAF NRAS RET KRAS GNAS HRAS

Column: 41467_2025_67533_MOESM4_ESM.xlsx-Sheet1-Supplementary_Data_2_Differentially_expressed_K-GG_sites_in_MTC_vs_NAT
Genes (675): HNRNPC ALDH1A1 BBS2 APOA1 TTC9 SERPINA1 ALDOA HADHA ESAM LMNB2 PCDHGC3 UBE2G2 GNPAT RAD23B RASD1 NIBAN1 ADH1B MYO1C CAPZB SUB1 PIP4P2 COX5B CMBL AGO2 MYEF2 VAMP4 HSPG2 SLC30A1 BAIAP3 COL6A1 SLC27A1 PGK1 SEC11C DSCAML1 ACTN4 PLEKHM3 HPGD NEURL4 PSMD10 PLEKHA7 VPS36 RAC1 ANXA11 CLIC2 PKM NUMA1 TPM2 LGALS3BP COL6A3 UBAC1 PXDN KRT8 ADGRL1 VASN ABCA8 ATP9B CPE PPIL1 RPS11 ERBB2 KRT7 MT2A RPUSD1 CALM1 HMBS PSMA6 VTN INSR TNIK HNRNPA2B1 CUL5 ATP9A NOP56 MCOLN1 PLXNA4 ATP5F1B LOXL2 ATP13A3 ABCC8 FARP1 RAD23A ADD1 HDLBP RPS27A RPL7 FHL1 TVP23B OSTM1 LASP1 INA SKIC3 CTSF KCNJ16 VWA5A ATP2A1 ATR PRDX2 MAGED1 NEDD4 AP2M1 MCAM YWHAE DNAJA1 VIM SORBS2 UBE2D3 CAPN1 CLINT1 RIN2 CELF4 ATP6V1H ESD ATP8A1 SYN1 JAK1 NDFIP1 CHGB ACTL6A TOM1 ACP1 SPTLC1 MIB1 IGFBP7 HBB SYT5 SLC26A7 TNC FGA EDF1 RANBP1 IQGAP2 SNTB1 ACLY PLEKHB2 PSMC5 SUN1 SLC4A10 DGKZ RPLP2 PGM2 TPM4 APOE PLS3 GPRC5C APOC2 PIP4P1 LARP1 OTUD7B NISCH RHOBTB3 CAPG TUBB3 CHGA ST13 SLC37A1 TMEM179 FDPS SYT13 GPRASP3 CACNA1B HSD11B2 MCM3AP SBDS CELF3 PSMA3 ASXL1 PDCD4 MBNL2 DCPS FERRY3 KRT18 RPS3 AK1 PPP2R1A ANXA5 CEP128 AMPD2 ADCYAP1 ATP1A3 CMAS ZFR BMPR2 BPGM RPLP0 EZR SORD KIDINS220 RCBTB2 GRP PRKDC GSR PPIA SEMA3E PICALM ATP6V0D1 PEG10 CALCB NAB1 SLC12A9 COPA ANXA7 ATP2A2 PDGFRB VCP SLC7A2 SGTA XPR1 LRBA PDGFRA TTN MARVELD3 RPL27A COMT SMOC2 YAP1 TAGLN FLVCR1 ITGB8 ARB2A SERPINH1 EHD4 RAPGEF4 FZD5 TMEM185B MXRA8 PIK3C2A POR GJA1 APOA4 TMEM201 GPM6A PCDHAC2 SCGN SLC26A4 DAAM1 ENO2 ALDOC ACKR3 ANO1 ATP6V0A2 SMC6 C12orf57 ANXA1 S100A4 YWHAG TPR STXBP1 MATN2 RAB39B DCUN1D1 SMARCC2 MTMR3 GOLGA8Q SCIN TOLLIP TPPP3 PSMC3 SV2A ALB GAPVD1 UBE2N RNF130 TMEM59 ADAM9 SEMA5A KHDRBS3 CLCN4 ATP11C JAG1 HMGB1 HSP90B1 AP2A1 PLXNA2 USP22 ILF3 ITM2A RAB2A MFAP3L DICER1 ZFP36L2 INTS13 MYL6B AKR1C2 KCMF1 DUOX1 CCND1 HSPH1 PEG3 MACROH2A1 CHMP1B APOA2 PARP1 PURA MTMR12 TMC4 ATP2B1 VGF SAMHD1 ANXA2 ABHD17A EPB41 EPB41L2 DISP2 RPS17 ANKRD13A SVOP PGD RPS7 USP13 UBE2O VWA5B2 SLC12A4 PAFAH1B2 RET VPS13A POLR2A LPCAT2 LMNA MYL12B ADSS2 TLN1 TRIM32 EPHA7 CARHSP1 EPHX1 NUP188 HECTD1 NRSN1 GJC2 PPBP MAPRE1 IYD DBI ITGB1 GOLGB1 TMEM63C SCCPDH REEP5 MOAP1 GREB1 SLC18A1 ABCG1 DES HBD ATXN3 HNRNPL NSG2 PELI2 TPP2 ZDHHC20 TMPO CALY RPH3AL SLC6A17 ZNF623 ALDH3B1 MFSD6 FARSB EIF1AY HSPB1 MAP4K4 VAMP2 HACL2 ITM2C GGT7 CTSB ATP6V0A1 HBA1 SCAMP1 ATP6V1A CAVIN3 CAT ANXA3 DCN H1-0 RPN1 TRPC5 CNR1 PSMD5 SSU72 DHRS7 SCP2 TCEAL4 HSP90AA1 FMO5 ANKIB1 USP20 CRYAB TUBB2B LMF2 C3 PCDH8 CAPZA1 CALD1 PSMA7 HEBP1 ITIH2 RAB3C SLC22A17 CDC42 CAVIN2 VPS18 RUNDC1 TM9SF3 RPL19 HERC1 MMP14 ALDH9A1 CIAO1 RAB11FIP5 RNF149 NAV1 SPTAN1 ARF1 KCNAB2 NRDC BRAP EPB42 ADRM1 GCN1 ATL2 PAM BLVRB SLC2A10 PCDH1 SLC2A12 GPR108 USP7 TKT UBE2L3 STAG2 DUOX2 KCNH2 PEBP1 TIMM8B KCNJ15 GIMAP1 HIRA RBMX CRABP1 HUWE1 PTPRN2 KLHDC8A PFKP ANP32A P4HTM MINDY3 ANK1 MACROH2A2 CPNE1 PRPS1 TNK2 TXNIP RMND5A PPP2CA CYRIA SCG3 TMEM59L DEK MYL9 ACVR1 SH3GLB2 SNRNP200 CA2 PXN GAP43 PRDX6 LAMA4 SH3TC1 CAVIN1 AMACR EPN1 RNF24 PCDHB11 TRIM25 KIAA1217 PSMB1 AGR2 CACNA1C HNRNPU TUBA4A SYT4 MYO1E CRYBG3 DOP1B ESYT2 GPRC5A PSMC6 DAGLA HP1BP3 KCNJ8 RHBDF1 GNAI1 ZEB2 ABCA3 ANK3 PDLIM1 CUTC FLNA RPL24 WDR72 PITPNA RTN4 SEMA4C DUOXA2 GNA11 TARDBP NEDD4L TOR1AIP1 SYNCRIP NOAZFP CUL4B RNF128 TMEM39B VPS37D ADCY5 CAV1 BGN EPCAM ECM1 SPTB SDK1 LMBRD2 POLR2B SPCS2 YWHAQ KCNK17 SYT7 EHD2 DUOXA1 SYT1 YOD1 MAP1B KLC1 SLC7A4 GSTM3 SPTBN1 ARPC1A ATP2B4 SNX3 FURIN ISYNA1 XRCC5 BMP2K BEX2 PRRC2A TSC2 XRCC6 ACOT7 ANXA6 GNAO1 SLC20A1 PLEC PPFIA2 RHOB RTCA HCN2 SNAP25 MTCL2 PRPF8 SRSF2 WRNIP1 KLHL42 PSMC2 SLC45A1 ACTR2 FBLN1 RPS20 TUBB1 ABCC10 TMT1A APOC3 EIF2S3 DDHD1 H2AX GSTP1 ITIH1 PI4KA CAMK2B POSTN MRPL20 SPINT2 SV2B SPTA1 RHBDF2 SYNPO EPN2 GCH1 PFN1 SCN9A STOM CRMP1 DDI2 CRIP2 ITGB5 ANXA4 TG PBLD UBA1 LBR TRA2A ITPR3 PTBP1 JAG2 ARL6IP5 IDE ABCC5 TPI1 DPYSL3 BARX1 CNDP2 RCAN2 ATP6V1C1 PDLIM5 MYH9 LMTK1 CALCA PRDX1 KCND2 AUP1 TTC8 GNG2 ZDHHC2 MYO6 APP APLNR NUCLEOLIN CLDN12 PSMA1 FAM171B HIP1 CHPF SNTB2 RAB29 DDC COL18A1 YARS1 TECR CLCC1 RPL4 RNH1 GNG4 CEP120 SELENBP1 PSMF1 FGB NUDT21 MYO1D CELF1 CA1 KIF21A TMEM176A EEF1G TPO NUP205 PCDHB14 CMIP EPB41L3 TUBB4B DIP2B HSPA1A SLC4A1 SPART PLPP3 TENT5A TENM3 SCG2 RNF13 CPNE3 PDE8A RNF123 PRKAR2A EEF1B2 SLC6A6 BTN2A1

Column: 41467_2025_67533_MOESM5_ESM.xlsx-Sheet1-Supplementary_Data_3_Differentially_expressed_K-GG_sites_in_SR_vs_NR
Genes (15): TIMP3 PHLDA1 RAB5A ABHD17B LAMP1 VAMP2 ATP8A1 SCG2 ATP6V0A1 PSMD11 POM121C SLC4A10 RPL7 PHB2 ABCC1
